Paper: PMC7291485
Gene lists read by software from the paper's tables and supplementary files (Rummagene). Names were converted to human gene symbols, whatever the organism studied; row order is not kept.

Column: 12967_2020_Article_2403.nxml--Abbreviations
Caption: stimulate the growth of erythroid precursors, viable PB-MNCs were resuspended at a density of **1**  List of reagents used for cell cultureBMP4VEGFFGFaIGF2TPOIBMXSR1HCSCFIL-3EPOP188TFFNMTGP-S
Genes (11): BMP4, EPO, FN1, IGF2, IL3, KITLG, PRSS3, TCN1, TF, TPO, VEGFA
